Source: Rummagene, which extracts columns of genes from supplementary tables. Genes are given as human symbols even where the study used another organism, and not in the table's order.

Genes (415): ADCY5 TNFSF11 VCAM1 BIRC2 IL7 CHCHD2 PRKCA ERCC8 XRCC6 RIPK1 BTK RPTOR CXCL6 IRS4 SIRT1 TNFAIP3 CXCL5 SIRT7 CETP MT-CO1 MYD88 PRKCQ APPL1 HSPA1A TRAF1 RICTOR BMP6 CAMK4 CBX7 BUB3 HGF CREB3L2 MMP7 HSF1 PEX5 HOXB7 PRKCB ADH5 VCP XPA CREB3 PIK3CD BDNF BCL10 EEF1E1 DGAT1 TRAF3 FGFR3 PROP1 FGF23 TERF2 TMEM67 CCL3 H2AX TRIM25 EHMT1 CCL4 MAX IL2RB NRAS APEX1 STUB1 UBB FGFR1 CLOCK TCF3 ADIPOR2 PTGS2 S100B ERCC2 RET UBE2I HOXC4 TP63 FLT1 GCLC HSP90AA1 IGF1R HDAC3 SERPINE1 ERBB2 BLM MED1 ADCY7 APOC3 TNFSF13B SYK PDGFRA IL1B TPP2 ESR1 FADS1 NR3C1 JUN ATG13 NFKB2 CCL19 HSPA9 NUDT1 NFE2L2 PPARG TSC2 CREB3L1 TOP1 IGFBP3 KRAS TIMP2 AGPAT2 DLAT HSPD1 CXCL12 TXN TRPS1 ERCC1 BUB1B XRCC5 RHEB CDKN1A UCP1 PON1 PTEN PIK3R1 EGFR NFKBIA IGF1 TNFSF14 GSS PIK3R3 ULK1 AXL TSC1 COQ7 POLB BCL2 CXCL1 TAB1 APTX ATM NRG1 CSF2RB SIRT3 BMP2 CREB1 ABL1 EIF4E1B EGF EFEMP1 RELA AREG RELB EMD TP73 CDC42 CCL21 NFE2L1 TOPORS EEF2 INS CREB5 BAK1 NLRP3 IKBKG ATR PIN1 ATF4 ELN RFC4 BSCL2 CSNK1E CNR1 SOD1 AKT1 TOP3B SP1 PIAS4 ATP5PO HMGB2 PRKAB1 RECQL4 TNF HIC1 EIF5A2 C1QA BCL2A1 LRP2 MAP3K5 FOXO3 MSRA IL2RG ADCY3 LEPR ADCY9 GSTA4 TP53BP1 PSAT1 ITGA2 CEBPB UCP2 BRCA1 RPS6KB1 JUND RPA1 PARP1 FEN1 TRAF6 CCL1 ALDH2 RPS6KA5 CDKN2A TRAF2 MAP3K7 IL2 EDARADD GCLM ERCC3 TERT PRKACB DDIT3 TOP2B HSPA8 MDM2 SUMO1 PRKAG2 GSTP1 ADCY2 RAD51 CALR ADCY1 EEF1A1 CDK7 AKT2 IGFBP2 BCL2L1 PIK3R2 TNFRSF13C CD9 MMP10 TLR4 HELLS SLC13A1 POLA1 RB1CC1 SNCG PIK3CB A2M ADCY4 WNT2 HSPA1B PLAU KL CAMKK2 TICAM1 ERCC4 ZAP70 CCN2 TAF1 PRKACG RPS6KB2 NFKB1 EHMT2 POLD1 FOXO1 HTT WRN XIAP ADCY8 CLU CFLAR PRDX1 CDKN2B HESX1 PRKAB2 TRAP1 KCNA3 ADCY6 CD40LG MVK FGF21 PRKAG3 GSR CREB3L3 TFAP2A FAS MMP12 PPM1D CAT NCOR1 SOD2 BAX ADIPOR1 CTNNB1 RAE1 AIFM1 CCNA2 TIRAP RACK1 SPRTN NOG AKT1S1 AGTR1 PYCR1 MAPT IL7R SESN1 TNFRSF11A CCL26 APOE MIF TRPV1 EPS8 AKT3 ATG5 DBN1 TOP2A BMAL1 SIRT6 PIK3CA MAP3K14 RAD52 PPARA PCMT1 ATF6B CCL20 TP53 PRKACA ARID5A GTF2H2 SESN2 CCL7 GSK3A INSR CD14 MXI1 IL1R1 SUN1 FOXL2 GPX4 SESN3 IRS1 MXD1 PMCH GDF11 EIF4E2 CARD10 BIRC3 KLF4 GDF15 PDGFB NCOR2 STK11 MT1E ATF2 MLH1 LEP BRCA2 APP BMI1 ADIPOQ RIGI TAB2 IRS2 ERCC5 CACNA1A IGFBP1 PDGFRB ATG101 PRKAA2 PRKAG1 SIN3A GRN ERCC6 ADH1B DLL3 EIF4E UCP3 UCHL1 ARHGAP1 HBP1 ALDH9A1 PLCG1 CXCL2 RGN GPX1 MMP14 PIDD1 PML HRAS PRKAA1 TERF1 CDK1 CREB3L4 TBP CEBPA PSEN1 MTOR CHEK2 SIRT2 FGF7 ZMPSTE24 PPARGC1A PTGES NGF EIF4EBP1 CISD2 IGF2 CCL13 TRADD PAPPA POLG KCNAB3 AARS1 NGFR CYCS AR CD55
Column: Table1.xlsx-Sheet1-Symbol

Genes (15): ATR TP63 GSTP1 MYLK IL6ST PIK3R3 IGF1 CD9 MMP14 MMP10 CREB3L1 VEGFA CTNNB1 CDKN1A EGR1
Column: Table3.xlsx-LASSO-PIK3R1

Genes (10): CREB3L1 APP CD9 PIK3R3 IL6ST ATR MYLK GSTP1 EGR1 PIK3R1
Column: Table3.xlsx-SVM-VEGFA

Genes (23): CREB3L1 RORA MMP14 TP63 VEGFA CD9 RFC4 PIK3R1 STAT3 MMP10 CTNNB1 EGR1 GSR CDKN1A ATR IGF1 GSTP1 IL6ST CFLAR CLU PIK3R3 BUB1B MYLK
Column: Table3.xlsx-RF-FGFR1

Paper: PMC13686848
